Paper: PMC10023659 (part 5 of 8)
Source: Rummagene, which extracts columns of genes from supplementary tables. Genes are given as human symbols even where the study used another organism, and not in the table's order.

Column: 41398_2023_2392_MOESM2_ESM.xlsx-SCZ_Pos_mixed-Unnamed_1
Caption: the SCZ expression signature calculated based on the larger PsychENCODE dataset [2] (Supplementary Fig. **S1**)  Supplementary Table S1
Genes (2093): A4GALT, AAMP, ABCA3, ABCA6, ABCC12, ABCD1, ABCD4, ABCF1, ABHD3, ABI1, ABI3BP, ABR, ACAD11, ACADL, ACAP3, ACKR2, ACKR3, ACO1, ACOT9, ACP2, ACSL3, ACTN4, ACTR1A, ACTR5, ACTRT3, ADAM11, ADAMTS2, ADCY10, ADCY5, ADCYAP1R1, ADGRA1, ADGRB1, ADGRB2, ADGRL1, ADH5, ADIRF, ADO, ADRA1D, ADRB2, ADTRP, AEBP1, AFF1, AGAP1, AGAP2, AGPAT1, AGPAT2, AGPAT3, AHCTF1, AHNAK, AHNAK2, AHSA1, AIFM2, AJM1, AKAP8L, AKIRIN1, AKIRIN2, ALDH1A1, ALDH1A2, ALDH1L2, ALDH3A2, ALG13, ALG3, ALKBH1, AMBRA1, ANAPC11, ANAPC16, ANGPT1, ANK3, ANKAR, ANKDD1B, ANKEF1, ANKRD11, ANKRD42, ANKRD45, ANKRD52, ANKRD55, ANO10, ANO6, ANO8, ANOS1, ANTXR2, ANXA1, ANXA2, ANXA3, AOX1, AP1B1, AP2A1, AP3D1, AP4B1, AP5B1, AP5S1, APAF1, APBA2, APBB1, APC2, APLF, APTX, AQP9, AREL1, ARF4, ARFGEF3, ARHGAP1, ARHGAP18, ARHGAP21, ARHGAP28, ARHGAP36, ARHGDIA, ARHGEF11, ARHGEF2, ARHGEF28, ARHGEF4, ARHGEF7, ARID1A, ARID5A, ARK2C, ARL4A, ARL8A, ARMC3, ARMCX6, ARRB1, ARRDC3, ARSK, ASAH2, ASAP1, ASAP2, ASIC1, ASNS, ASTN2, ATAD2, ATAD5, ATAT1, ATCAY, ATG13, ATG2A, ATG4D, ATG9A, ATMIN, ATOH7, ATP10D, ATP13A1, ATP13A2, ATP2B2, ATP2C1, ATP5IF1, ATP5PO, ATP6V0D1, ATP9B, ATXN1, ATXN7L2, AZI2, B3GALNT1, B3GALT6, B3GAT1, B3GNT7, B4GALNT1, B4GALNT4, B4GALT2, BACE2, BACH1, BAG2, BAG3, BAHCC1, BANP, BCAS3, BCKDK, BCL11A, BCL2L11, BCR, BDNF, BEND7, BET1, BFAR, BHLHE22, BIRC3, BLACAT1, BLMH, BLTP2, BLVRA, BLVRB, BMP4, BMP6, BNC2, BOD1, BOD1L1, BOP1, BRD3, BRD3OS, BRD4, BRD9, BRF2, BRINP2, BRPF3, BRSK1, BRSK2, BSN, BSPRY, BST2, BTBD7, BTG1, BTG3, BTN2A2, BTN3A1, BTN3A3, C11orf24, C12orf75, C17orf67, C19orf44, C1QTNF2, C1orf159, C2CD2, C2CD3, C4A, C4orf50, C7, C8orf88, CA3, CA8, CABIN1, CABLES2, CABP7, CACFD1, CACHD1, CACNA1A, CACNA1F, CACNA1G, CACNA1I, CACNB1, CACNG2, CACNG4, CACYBP, CALB2, CALCRL, CAMK2B, CAMLG, CAMSAP1, CAMSAP3, CAMTA2, CANT1, CANX, CAPG, CASKIN1, CASP1, CASP4, CASP7, CASQ1, CASTOR2, CATSPER2, CBARP, CBLB, CBX4, CCAR2, CCDC117, CCDC121, CCDC171, CCDC175, CCDC184, CCDC28A, CCDC59, CCDC69, CCDC71, CCDC71L, CCDC81, CCDC9B, CCN1, CCNYL1, CCT2, CCT3, CCT4, CCT5, CCT6A, CCT8, CD14, CD163, CD40, CD58, CD59, CD63, CDC14A, CDC16, CDC42BPB, CDC42EP3, CDH5, CDH6, CDK16, CDK2, CDK5R2, CDK7, CDKL1, CDKL4, CDKN1A, CDKN2AIP, CDO1, CEBPD, CEBPG, CELF4, CELSR2, CEMIP, CENPB, CENPF, CEP170B, CEP68, CEP83, CERKL, CES3, CFAP43, CFAP47, CFAP54, CFAP90, CFH, CGAS, CHAF1A, CHAMP1, CHERP, CHORDC1, CHPF2, CHRDL1, CHRNA7, CHST11, CHST8, CIC, CINP, CIZ1, CKMT1B, CLEC14A, CLEC16A, CLEC2B, CLEC4G, CLGN, CLIC1, CLIC2, CLIP2, CLIP3, CLK1, CLTCL1, CLU, CLUH, CMBL, CMIP, CMTM3, CNGA3, CNN2, CNOT6, CNTLN, CNTN5, CNTNAP1, COCH, COG1, COG5, COL10A1, COL11A2, COL14A1, COL1A1, COL1A2, COL20A1, COL21A1, COL24A1, COL3A1, COL4A1, COL4A2, COL6A2, COL6A3, COL8A2, COL9A1, COMTD1, COPRS, COPS4, COPS5, CORO1A, CORO2A, CORO2B, COX14, COX15, COX17, COX4I1, COX7A2L, COX7C, CPLX1, CPLX2, CPNE5, CPNE8, CPT1C, CRABP1, CRABP2, CREB3L4, CREBBP, CREBL2, CRLF3, CRYZ, CSKMT, CSNK1E, CSNK1G2, CSRP2, CTBP2, CTDP1, CTH, CTNNBIP1, CTNNBL1, CTNND2, CTSK, CTSZ, CTTNBP2, CTU2, CTXN2, CWC15, CX3CL1, CXCR4, CXXC5, CYB561D2, CYGB, CYP1B1, CYP26B1, CYP39A1, DAAM1, DAB1, DAB2, DACH2, DAGLA, DAPK3, DBNDD1, DCAF1, DCAF12, DCAF8, DCDC1, DCLK1, DCLK3, DCN, DCP2, DCPH1, DCT, DCTN1, DCTN3, DCXR, DDAH2, DDHD1, DDIT3, DDIT4L, DDR2, DEDD2, DENND2B, DENND2D, DENND4B, DERL1, DESI1, DGKZ, DHRS3, DHRS7, DHX30, DHX37, DIP2A, DIP2C, DIRAS1, DIRAS2, DKK3, DLGAP2, DLGAP3, DLGAP4, DMKN, DMWD, DNAH10, DNAH14, DNAH9, DNAI7, DNAJA4, DNAJB1, DNAJB5, DNAJB6, DNAJC11, DNAJC12, DNAJC30, DNASE2, DNMBP, DNMT1, DNPH1, DOCK4, DOCK6, DOP1B, DPCD, DPH5, DPP3, DPP4, DPYSL5, DRAM1, DRC5, DRD5, DSCAM, DSE, DSG2, DSP, DSTN, DTNBP1, DUSP12, DUSP4, DUSP6, DUSP7, DUSP8, DYM, DYNC2I1, DYNLL1, DZIP1, DZIP1L, E2F1, E2F3, E2F6, E4F1, EAPP, EBPL, ECE2, ECHDC3, ECM1, ECM2, EDC4, EDRF1, EEF1A1, EFCAB13, EFCAB5, EFHD2, EFL1, EFNB1, EGR1, EGR2, EGR3, EGR4, EIF2B5, EIF2S3, EIF3E, EIF3F, EIF3H, EIF3L, EIF3M, EIF4B, EIF4G1, ELAVL3, ELMO1, EMC4, EMILIN2, EMP1, EMP3, ENGASE, ENPP3, EOLA1, EOLA2, EP300, EP400, EPB41, EPB41L1, EPB41L5, EPC2, EPHA2, EPHA6, EPHB2, EPHB6, EPM2A, ERBB4, ERC2, ERCC6, ERCC6L2, ERGIC3, ERICH5, ERMARD, ERP29, ERVMER34-1, ESR2, ESYT3, ETS2, ETV1, ETV5, EVC2, EVI5L, EVL, EXOC7, EXOSC2, EXTL1, EXTL3, EYA1, EYS, F11R, F13A1, F2R, FABP7, FAF2, FAH, FAM114A2, FAM117A, FAM117B, FAM131B, FAM161A, FAM168A, FAM171A1, FAM171A2, FAM185A, FAM20A, FAM20C, FAM219A, FAM227A, FAM43B, FAM89A, FAM91A1, FANCA, FANK1, FASN, FASTK, FBLN5, FBXL13, FBXO17, FBXO41, FBXW5, FBXW9, FCGBP, FCGR2A, FEM1A, FEN1, FERMT3, FGD4, FHIP1B, FHIP2B, FHIT, FHL1, FJX1, FKBP14, FKBP4, FKBP7, FLII, FLNA, FLRT1, FLYWCH2, FMC1, FMNL1, FMOD, FN1, FNDC3B, FOXC1, FOXJ2, FOXK2, FRK, FRS3, FRZB, FSCN1, FSTL1, FSTL4, FTSJ3, FURIN, FXR1, FXYD5, FYB2, FZR1, G2E3, GABARAPL2, GABBR2, GABRE, GABRG3, GALM, GALNT17, GALNT9, GALR1, GAN, GAS1, GBA1, GBF1, GBP2, GCHFR, GCNT2, GDAP1L1, GDF9, GDI2, GDPD5, GEM, GEN1, GGA1, GIT1, GJB2, GKAP1, GLB1L2, GLCE, GLIS3, GLRX, GLYCTK, GMEB1, GMEB2, GMFG, GMPR, GNA11, GNAZ, GNG12, GNG5, GNG7, GNPDA1, GOLGA3, GOLM1, GOLPH3L, GPBP1, GPC1, GPC4, GPC6, GPHRA, GPN1, GPR137C, GPR160, GPR17, GPR19, GPR3, GPR4, GPR6, GPR83, GPS1, GPSM1, GRAMD2A, GRID1, GRIK3, GRK2, GRPEL2, GSE1, GSK3A, GSTM3, GTF2A2, GTF2E2, GTF3C1, GTF3C2, GTF3C3, GYG1, GYPC, H2AC25, H2AC8, H2AJ, H2AZ1, H2BC15, H2BC26, H3C10, H4C16, H4C2, H4C3, H4C4, H4C5, H4C8, HACD4, HACL2, HAX1, HBB, HCFC1, HCN2, HCN3, HDAC5, HEATR3, HEBP2, HECTD4, HELLS, HERC2, HERC4, HES4, HEXB, HGS, HHAT, HIBCH, HID1, HIKESHI, HIVEP1, HIVEP2, HLA-DPA1, HLA-DPB1, HMGB2, HMGN1, HMGN2, HMGN4, HMGXB3, HMGXB4, HMOX1, HNF4A, HNRNPA1, HNRNPA2B1, HOGA1, HOMER1, HPGD, HPN, HPS3, HPS6, HPSE, HPSE2, HR, HS3ST2, HS3ST3A1, HS3ST5, HSD17B11, HSPA1B, HSPA1L, HSPA4L, HSPB1, HSPBP1, HSPD1, HSPE1, HSPH1, HTR1A, HTR1B, HUWE1, IBA57, ICAM1, ICAM2, ICE1, ICMT, ID2, IDH1, IER3, IFI27L2, IFITM1, IFT46, IFT54, IGFBP4, IGFL4, IGSF21, IL13RA2, IL17RB, IL1R1, ILF3, IMMP2L, IMP3, IMPG1, INCA1, INF2, ING4, INIP, INPP4B, INSYN1, INTS1, INTS12, INTU, IP6K2, IPO13, IQCH, IQGAP2, IQSEC1, IQSEC2, IQSEC3, IQUB, IRAK2, IRGQ, ITGA2B, ITGA4, ITGBL1, ITPK1, ITPR3, ITPRIPL1, ITPRIPL2, JADE1, JADE2, JMJD4, JMJD6, JMY, JOSD1, JTB, JUN, KANK2, KANSL1L, KATNA1, KATNAL2, KATNB1, KAZN, KCNA1, KCNA3, KCNB1, KCNC3, KCNE4, KCNF1, KCNH2, KCNIP3, KCNK1, KCNT1, KCTD6, KDM1A, KDM2B, KDM5A, KDM5C, KDR, KIAA0513, KIF11, KIF1A, KIF5C, KIF7, KIF9, KIRREL1, KITLG, KLF13, KLF5, KLF6, KLF9, KLHL13, KLHL15, KLK7, KLRD1, KLRG1, KMT2B, KMT2D, KNDC1, KPNA5, KRABD4, L3MBTL3, LAMP5, LAMTOR4, LAMTOR5, LANCL3, LAPTM4A, LARGE1, LARP1, LARP4, LASP1, LATS2, LBH, LCP1, LCP2, LDAF1, LDLRAD4, LEPR, LIAS, LIAT1, LIMK1, LIN37, LIN9, LINGO1, LMAN2L, LMF1, LMNB2, LMTK1, LNP1, LONRF3, LOX, LOXHD1, LPIN1, LRFN3, LRFN4, LRIF1, LRP8, LRRC14, LRRC4, LRRC41, LRRC4B, LRRN2, LRRTM2, LSM6, LTA4H, LTBP1, LTBP2, LYNX1, LYPD5, LYSMD3, LYVE1, LZTS1, MACROD1, MACROD2, MAF, MAFG, MAFK, MAGED2, MALSU1, MAMDC2, MAN2A2, MAOA, MAP10, MAP1A, MAP2K7, MAP3K20, MAP3K9, MAP4K2, MAP7D1, MAP7D3, MAPK12, MAPK13, MAPK8IP1, MAPK8IP3, MAPKAPK5, MAPT, MARCHF4, MARK2, MAST2, MAST3, MATCAP2, MBD4, MC1R, MC4R, MCL1, MCM3AP, MCM4, MCM6, MCOLN1, MCU, MCUR1, MDGA1, MDK, MED18, MED24, MED26, MED30, MED6, MED9, MEF2D, MEGF8, MEIS3, METRNL, METTL23, METTL5, MEX3A, MFAP1, MFAP3, MFAP4, MFN2, MFSD1, MFSD12, MFSD6, MGAT4B, MGLL, MGRN1, MGST1, MGST2, MICA, MICAL2, MIER3, MINDY3, MINK1, MINPP1, MIPOL1, MISP3, MKNK2, MLKL, MMP24OS, MMUT, MOB3B, MOB3C, MOCS2, MOSPD3, MPI, MPP2, MPP3, MPRIP, MPV17L, MR1, MRC1, MRFAP1, MROH1, MRPL18, MRPL33, MRPL45, MRPL46, MRPL51, MRPS21, MRPS6, MS4A6A, MS4A7, MSANTD3, MSN, MSRB2, MSX1, MT-ATP6, MT-ATP8, MT-CO1, MT-CO2, MT-CO3, MT-CYB, MT-ND1, MT-ND2, MT-ND4, MT-ND5, MT-ND6, MTA1, MTERF1, MTERF2, MTHFD2, MTHFSD, MTLN, MTMR11, MTOR, MTPAP, MTREX, MTX1, MXRA8, MYBBP1A, MYC, MYCBP, MYCBPAP, MYDGF, MYL12A, MYO18A, MYOF, MZF1, N4BP2, NAA16, NAA35, NAA38, NAA60, NAA80, NABP1, NACA, NACAD, NACC1, NANOS1, NAV1, NAV3, NBAS, NBDY, NBPF14, NCLN, NCOR2, NDRG4, NDST1, NDST4, NDUFA6, NDUFAF2, NDUFV3, NECAP2, NECTIN1, NECTIN2, NEIL2, NEU4, NEURL4, NEUROD6, NEXN, NF1, NFIC, NFIL3, NFKBIZ, NFRKB, NFU1, NGEF, NHP2, NHS, NHSL2, NIBAN1, NID1, NIPA1, NLGN2, NLGN3, NOL4L, NOL6, NOL7, NOL9, NONO, NOP58, NOS2, NOS3, NPHP1, NPIPB12, NPLOC4, NPM1, NPTX2, NPTXR, NR2F2, NR3C2, NR4A2, NR4A3, NREP, NRXN2, NSA2, NTAQ1, NTHL1, NUAK1, NUCB1, NUDC, NUDT11, NUDT9, NUP214, NUPR1, NUPR2, NXPH3, NXT1, NYAP1, NYNRIN, OCEL1, ODAD2, ODAD3, ODAD4, ODC1, OFD1, OGDH, OGN, OLFM1, OLFML2A, OMD, OPA3, OPHN1, OR2L13, OS9, OSBP2, OSBPL5, OSER1, OTUD4, OTUD7A, OTULIN, OTULINL, OVOL2, OXSM, P3H4, P4HA1, P4HA2, PACS1, PACS2, PACSIN1, PACSIN2, PAFAH1B3, PAH, PAICS, PALM3, PANX2, PAQR4, PARD3, PARD6A, PARG, PARK7, PARVG, PAX7, PCBD1, PCBP2, PCCA, PCDH11Y, PCDH17, PCDH18, PCDHAC2, PCDHB16, PCDHB3, PCDHGA2, PCK2, PCNT, PCNX3, PCOLCE, PCSK1, PCSK7, PCYOX1L, PDE2A, PDE5A, PDGFD, PDLIM1, PDLIM7, PDP2, PDRG1, PEDS1, PEG10, PER2, PERP, PES1, PEX5L, PFDN5, PGBD5, PGP, PGRMC2, PHACTR1, PHACTR2, PHACTR3, PHC2, PHETA1, PHF24, PHPT1, PI4K2A, PI4KA, PIGO, PIK3CD, PIM1, PIM3, PIP5K1C, PITPNM3, PIWIL4, PKD2L1, PKIA, PKIB, PKMYT1, PKP2, PLA2G5, PLA2R1, PLAAT1, PLAUR, PLCD4, PLD6, PLEC, PLEKHF2, PLEKHM1, PLGLB1, PLIN2, PLK5, PLP2, PLPP5, PLPP6, PLXDC1, PLXNA1, PLXNA2, PLXNA3, PM20D2, PMM1, PMPCB, PMVK, PNLDC1, PNP, PNPLA2, PNPLA6, PNRC2, PODN, PODXL, POFUT2, POGLUT3, POLB, POLDIP2, POLR1D, POLR1E, POLR2A, POLR2H, POLR3E, POM121, POM121C, POMGNT2, POP4, POU6F2, PPAN, PPARD, PPARG, PPAT, PPIC, PPID, PPIL1, PPIL2, PPIL4, PPIL6, PPM1J, PPM1K, PPP1R13L, PPP1R16B, PPP1R18, PPP1R37, PPP1R3B, PPP1R3D, PPP2R2C, PPP2R5B, PPP4C, PPP6R1, PRAG1, PRDM2, PRDM6, PRDX1, PRELP, PRKAB2, PRKD2, PRKG1, PRMT3, PROB1, PRORP, PROS1, PRPF8, PRR13, PRR14L, PRR36, PRR7, PRRC2A, PRRC2C, PRSS23, PRSS35, PRTG, PRX, PSAP, PSMB1, PSMD10, PSMD11, PSME3, PTGER4, PTGFR, PTGR2, PTPN11, PTPN13, PTPN23, PTPRD, PTPRE, PTPRF, PTPRN2, PTPRS, PTTG1, PUS3, PVR, PXDC1, PXN, PYGL, QPCT, QPRT, R3HCC1L, R3HDM2, RAB11FIP1, RAB11FIP4, RAB15, RAB24, RAB27A, RAB32, RAB36, RAB37, RAB39A, RAB3IL1, RAB40C, RAB7B, RABGGTB, RABL6, RACK1, RADX, RAE1, RAI1, RALGPS2, RAMP3, RANBP17, RAP1GAP, RAP1GAP2, RAPGEF1, RAPGEF5, RARA, RASA2, RASGRF1, RASSF5, RB1CC1, RBBP7, RBBP9, RBFOX3, RBKS, RBM14-RBM4, RBM15B, RBM20, RBM28, RBM43, RBMS3, RBMX2, RBP4, RBPMS, RBPMS2, RCCD1, RCL1, RCN3, RECQL4, RELB, RETREG3, REXO1, RFLNB, RFTN1, RGMA, RGP1, RGS17, RGS2, RGS22, RHOBTB1, RHOBTB2, RHOC, RILP, RIMS1, RINL, RIOK2, RIOX2, RIPOR1, RIT1, RLIG1, RMND1, RNASEL, RNF112, RNF113A, RNF123, RNF126, RNF157, RNF166, RNF169, RNF2, RNF215, RNF26, RNF40, RNF7, RNGTT, RNPEPL1, RNPS1, ROR2, RPA1, RPA2, RPA3, RPH3A, RPL10A, RPL13A, RPL14, RPL15, RPL18, RPL22, RPL23, RPL24, RPL27A, RPL3, RPL31, RPL35A, RPL36, RPL39L, RPL4, RPL5, RPL6, RPL7, RPL7A, RPL8, RPP40, RPS14, RPS15, RPS15A, RPS25, RPS29, RPS3, RPS3A, RPS4X, RPS6, RPS6KA5, RPS6KB1, RPS6KL1, RPS7, RPS8, RPTOR, RRAGD, RREB1, RRN3, RRP1B, RSBN1L, RSL24D1, RSPO2, RSRC2, RTCB, RTKN2, RTN4RL2, RUBCNL, RUFY2, RUSC2, RWDD2B, RYK, S100A10, S100A11, S100A6, SAMD1, SAMD4B, SAMTOR, SAP130, SAPCD2, SASS6, SATB1, SBF1, SBK1, SCAF1, SCAND3, SCARA5, SCN9A, SCRT1, SCYL2, SCYL3, SDC1, SDC2, SDCBP, SDF2, SDHAF2, SDK2, SDSL, SEC14L6, SEC16A, SEC22B, SEC23IP, SEC61B, SECISBP2, SELENOM, SEM1, SEMA3F, SEMA7A, SENP1, SENP8, SERP1, SERPING1, SERPINH1, SERTAD4, SESN2, SETBP1, SETD1A, SEZ6, SEZ6L2, SF3B3, SFXN1, SGCD, SGMS2, SH3BGRL, SH3BP1, SH3GL1, SHANK1, SHANK2, SHH, SHISA6, SHISA7, SHPK, SHQ1, SIK2, SIK3, SIRPA, SIX4, SKAP2, SKIDA1, SLBP, SLC12A6, SLC16A10, SLC16A4, SLC16A9, SLC17A6, SLC19A1, SLC1A4, SLC1A5, SLC22A23, SLC22A3, SLC23A2, SLC24A2, SLC25A1, SLC25A22, SLC25A30, SLC25A38, SLC25A45, SLC25A51, SLC26A11, SLC26A2, SLC27A2, SLC27A4, SLC2A12, SLC2A4RG, SLC35B2, SLC35C1, SLC35E3, SLC35F2, SLC35F6, SLC36A1, SLC37A4, SLC39A3, SLC3A2, SLC43A1, SLC44A3, SLC45A1, SLC47A1, SLC4A7, SLC4A8, SLC50A1, SLC5A3, SLC6A17, SLC6A20, SLC7A11, SLC7A8, SLC8A2, SLC9A1, SLC9A2, SLCO5A1, SLFN11, SLIT2, SLX4, SLX4IP, SMAD1, SMARCA1, SMARCA4, SMCO4, SMDT1, SMG1, SMIM17, SMIM20, SMNDC1, SMPD3, SMPDL3A, SMURF1, SNAPC4, SNCAIP, SNPH, SNRNP48, SNRPA, SNRPD2, SNX19, SNX2, SNX25, SNX27, SNX31, SNX7, SOAT1, SOCS3, SOCS5, SOCS7, SOD1, SOD3, SOHLH1, SORL1, SOSTDC1, SP2, SP8, SPARC, SPATA17, SPATA22, SPATA2L, SPATA31H1, SPATA6L, SPEF2, SPG21, SPIN2B, SPINT2, SPMIP4, SPOP, SPR, SPRED2, SPRED3, SPRING1, SPRN, SPRY1, SPRY4, SPSB2, SPTBN1, SPTBN2, SPTLC3, SQOR, SRCAP, SRCIN1, SRD5A3, SREBF2, SRF, SRGAP1, SRPRB, SRRM2, SSBP4, SSNA1, SSR2, SSR4, ST13, ST3GAL2, ST8SIA5, STAB1, STAP2, STARD3NL, STAT4, STEAP1, STEEP1, STIL, STIP1, STK17A, STK38, STON2, STRADA, STRN4, STUM, STX1A, STX1B, STX8, STYK1, SUCLG1, SULF2, SULT1A2, SUPT20H, SVIL, SWT1, SYDE2, SYNDIG1, SYNE2, SYNGAP1, SYNGR1, SYNJ2, SYNM, SYNPO, SYNPR, SYT10, SYT12, SYT7, SYTL5, SYVN1, SZT2, TAB2, TAC3, TACC2, TACR3, TAF1A, TAF5L, TAFA2, TAGLN, TAGLN2, TAMALIN, TAOK2, TAPBP, TARBP1, TARS1, TATDN2, TBC1D10B, TBC1D13, TBC1D25, TBC1D2B, TBCA, TBR1, TBX18, TCEA3, TCEAL9, TCF7L1, TCOF1, TCP1, TCTA, TCTN1, TDG, TDRP, TEAD3, TEC, TECTA, TENM4, TENT5A, TENT5C, TESK1, TGFBI, TGFBR3, TGFBRAP1, TGIF1, TGM2, THAP2, THBD, THBS1, THSD4, THSD7B, THYN1, TIMM8A, TIMP1, TIMP2, TIMP3, TINCR, TIRAP, TLCD3A, TLCD4, TLN2, TM4SF1, TMED5, TMEM100, TMEM101, TMEM106A, TMEM106C, TMEM120A, TMEM121B, TMEM129, TMEM151A, TMEM151B, TMEM167B, TMEM179, TMEM182, TMEM192, TMEM196, TMEM201, TMEM203, TMEM216, TMEM223, TMEM242, TMEM243, TMEM245, TMEM250, TMEM263, TMEM271, TMEM35A, TMEM38A, TMEM47, TMEM51, TMEM60, TMEM63B, TMEM74, TMEM74B, TMEM79, TMEM8B, TMEM9, TMEM97, TMLHE, TMOD3, TMPO, TNFAIP1, TNFRSF10B, TNFRSF11B, TNFRSF1A, TNFSF13B, TNIP2, TNPO3, TNXB, TOM1L2, TOPBP1, TP53BP2, TPM1, TPPP, TRABD2A, TRADD, TRAF3, TRAF6, TRAK2, TRAPPC10, TRAPPC9, TRIB2, TRIM25, TRIM26, TRIM27, TRIM28, TRIM4, TRIM5, TRIM58, TRIM67, TRIM9, TRIP10, TRIQK, TRMT112, TRMT61A, TRMT9B, TRPC4, TRPM2, TRPM4, TRRAP, TSC2, TSHZ3, TSPAN33, TSPAN4, TSPAN6, TSPOAP1, TSTD1, TTBK1, TTC23, TTC28, TTC6, TTI2, TTLL11, TTLL6, TTPAL, TTYH3, TUBB6, TUBGCP5, TUFT1, TULP3, TYRO3, TYW1, TYW3, UBAP2L, UBC, UBE2D3, UBE2D4, UBE2H, UBE2L6, UBE2Q2, UBE4B, UBL4A, UBR2, UBR4, UBTF, UBXN1, UBXN6, UCK2, ULK3, UNC13A, UNC5A, UNC79, UPRT, UQCC4, UQCC5, URB2, USB1, USE1, USF2, USP19, USP32, USP35, USP39, USP45, USP9Y, UTP15, VAC14, VAMP5, VASH1, VASH2, VASP, VCL, VGF, VGLL3, VIM, VIPAS39, VIPR2, VPS11, VPS18, VPS26C, VPS37D, VPS4B, VPS53, VPS9D1, VSIG4, VSTM2A, VWA5B2, VWA7, WASHC5, WDR18, WDR81, WDR89, WDTC1, WEE1, WHR1, WIPI2, WNK2, WNT2, WNT3, WNT4, WNT9A, WSB2, WWC2, XKR9, XPO1, XPO6, XRCC1, XRCC2, XRCC6, XYLT1, YBX3, YLPM1, YPEL5, YY1, ZBED8, ZBED8L, ZBTB11, ZBTB22, ZBTB4, ZBTB45, ZBTB47, ZBTB7A, ZBTB8B, ZC3H3, ZC3H7A, ZC3HAV1, ZCCHC18, ZDHHC14, ZDHHC15, ZDHHC5, ZDHHC6, ZER1, ZFAND2A, ZFAND4, ZFAND6, ZFP36, ZFP64, ZFP82, ZGRF1, ZIC1, ZIC2, ZIC4, ZKSCAN1, ZMAT5, ZMIZ1, ZMYND12, ZNF136, ZNF142, ZNF227, ZNF236, ZNF26, ZNF277, ZNF30, ZNF318, ZNF32, ZNF324B, ZNF335, ZNF346, ZNF354A, ZNF367, ZNF395, ZNF407, ZNF420, ZNF433, ZNF438, ZNF44, ZNF441, ZNF442, ZNF468, ZNF473, ZNF500, ZNF512, ZNF512B, ZNF513, ZNF516, ZNF521, ZNF528, ZNF554, ZNF563, ZNF576, ZNF581, ZNF587, ZNF592, ZNF596, ZNF600, ZNF624, ZNF627, ZNF628, ZNF629, ZNF641, ZNF668, ZNF700, ZNF701, ZNF709, ZNF71, ZNF713, ZNF746, ZNF777, ZNF780A, ZNF799, ZNF804B, ZNF814, ZNF831, ZNF835, ZNF865, ZNF879, ZNF888, ZNHIT1, ZNRD2, ZNRF1, ZSCAN5A, ZSWIM4, ZSWIM8, ZZEF1

Column: 41398_2023_2392_MOESM2_ESM.xlsx-SCZ_Pos_typical-Differential_gene_expression_statistics_limma
Caption: the SCZ expression signature calculated based on the larger PsychENCODE dataset [2] (Supplementary Fig. **S1**)  Supplementary Table S1
Genes (234): ACKR1, ACOT1, ACYP1, ADCY7, ADSS1, AGAP4, AGGF1, AGMAT, AKR7A2, ALDH16A1, ALPL, ANAPC4, ANKRD65, APBB1IP, ARMC3, ATF4, ATG9B, B3GNT5, BCL2L2, BKGD, BLVRA, BUD13, C19orf12, C8orf82, CACNA1H, CBR3, CBY1, CCDC169, CCDC175, CCDC32, CCDC74B, CCDC81, CCDC89, CCNG2, CCNY, CEBPZOS, CFTR, CNOT9, COG7, CPED1, CSKMT, CSNK2A2, CTNNB1, CTPS2, CUBN, CXCL5, CYB5D2, CYP26B1, DBR1, DCTD, DCUN1D5, DNAJC11, DNAJC15, DYDC2, EDN3, EIF2D, ENTPD1, ERICH5, ETV4, EXOSC8, FAHD2B, FAM161A, FAM53C, FUZ, GDF7, GEMIN5, GGCT, GIMAP4, GLRX5, GPR160, GPR183, GREB1L, GRPR, GSTM1, GSTZ1, GUCA1A, H4C5, HECA, HHEX, HOMER1, HOPX, HSF4, IGDCC4, IGSF6, IL12RB2, IMPG2, INKA1, INKA2, IRF8, KAT5, KCNJ16, KCTD12, KDM4C, KHNYN, KLHDC8A, KMT2E, KNTC1, L3MBTL4, LGR6, LIG3, LIPH, LYL1, LYPD6, LYPD6B, MAP1LC3B2, MATN2, MCFD2, MCM6, MED11, METTL3, MICOS10, MMP2, MREG, MYCT1, MYO7A, N4BP2, NABP2, NBPF9, NDUFB8, NLGN4Y, NOTCH2NLC, NTAQ1, NUP85, OR2L2, OR2L5, OR2M3, OR3A2, PALD1, PCBP3, PCDHAC1, PCDHB12, PCDHB13, PCDHB9, PDE6B, PDSS1, PER3, PEX16, PFAS, PHOSPHO2, PID1, PIK3R5, PITPNA, PLEKHJ1, PLS1, POP1, PPCS, PPIE, PRELID2, PRSS3, PRXL2A, PSME3, RABEP2, RABGGTA, RAD1, RANBP17, RCSD1, RETREG3, RGS5, RNF207, RPGR, RTCB, RUBCNL, SCN11A, SESN3, SETD7, SETDB1, SETMAR, SFMBT2, SFRP1, SFTPD, SH3BGRL3, SH3BP1, SHF, SLC25A15, SLC38A9, SLC43A2, SLC71A1, SMARCAL1, SNAI2, SNRNP40, SPATA6L, ST3GAL6, ST6GAL1, STIM2, STK4, STMN1, STON1, STRADB, STYXL2, SYTL3, TAGAP, TASOR2, TBC1D8B, TCF19, TLR5, TMEM101, TMLHE, TMSB15B, TNFSF18, TOMM7, TOR1A, TSTD3P, TTC27, TTC5, TXNL4A, TYW1, UBXN2B, UQCC6, UQCRFS1, USP48, USP53, UTP11, UTP6, UVRAG, VGLL3, VIPAS39, VIT, VTI1B, VWCE, WBP2NL, WRAP53, YEATS2, YKT6, ZBTB44, ZFP62, ZFP69B, ZFP82, ZNF160, ZNF329, ZNF415, ZNF470, ZNF619, ZNF691, ZNF850

Column: 41398_2023_2392_MOESM2_ESM.xlsx-SCZ_Pos_typical-Unnamed_1
Caption: the SCZ expression signature calculated based on the larger PsychENCODE dataset [2] (Supplementary Fig. **S1**)  Supplementary Table S1
Genes (241): ACKR1, ACOT1, ACYP1, ADCY7, ADSS1, AGAP4, AGGF1, AGMAT, AKR7A2, ALDH16A1, ALPL, ANAPC4, ANKRD65, APBB1IP, ARMC3, ATF4, ATG9B, B3GNT5, BCL2L2, BKGD, BLVRA, BUD13, C19orf12, C8orf82, CACNA1H, CBR3, CBY1, CCDC169, CCDC175, CCDC32, CCDC74B, CCDC81, CCDC89, CCNG2, CCNY, CEBPZOS, CFTR, CNOT9, COG7, CPED1, CSKMT, CSNK2A2, CTNNB1, CTPS2, CUBN, CXCL5, CYB5D2, CYP26B1, DBR1, DCTD, DCUN1D5, DNAJC11, DNAJC15, DYDC2, EDN3, EIF2D, ENTPD1, ERICH5, ETV4, EXOSC8, FAHD2B, FAM161A, FAM53C, FTCD, FUZ, GDF7, GEMIN5, GGCT, GIMAP4, GLRX5, GPR160, GPR183, GREB1L, GRPR, GSTM1, GSTZ1, GUCA1A, H4C5, HECA, HHEX, HOMER1, HOPX, HSF4, IGDCC4, IGSF6, IL12RB2, IMPG2, INKA1, INKA2, IRF8, KAT5, KCNJ16, KCTD12, KDM4C, KHNYN, KIF5C, KLHDC8A, KMT2E, KNTC1, L3MBTL4, LGR6, LIG3, LIPH, LYL1, LYPD6, LYPD6B, MAP1LC3B2, MATN2, MCFD2, MCM6, MED11, METTL3, MICOS10, MMP2, MREG, MT-ATP6, MT-CO3, MT-CYB, MT-ND4, MYCT1, MYO7A, N4BP2, NABP2, NBPF9, NDUFB8, NLGN4Y, NTAQ1, NUP85, OR2L2, OR2L5, OR2M3, OR3A2, PALD1, PCBP3, PCDHAC1, PCDHB12, PCDHB13, PCDHB9, PDE6B, PDSS1, PER3, PEX16, PFAS, PHOSPHO2, PID1, PIK3R5, PITPNA, PLEKHJ1, PLS1, POP1, PPCS, PPIE, PRELID2, PRSS3, PRXL2A, PSME3, RABEP2, RABGGTA, RAD1, RANBP17, RCSD1, RETREG3, RGS5, RNF207, RPGR, RTCB, RUBCNL, SCN11A, SESN3, SETD7, SETDB1, SETMAR, SFMBT2, SFRP1, SFTPD, SH3BGRL3, SH3BP1, SHF, SKIC2, SLC25A15, SLC38A9, SLC43A2, SLC71A1, SMARCAL1, SNAI2, SNRNP40, SPATA6L, ST3GAL6, ST6GAL1, STIM2, STK4, STMN1, STON1, STRADB, SYTL3, TAGAP, TAS2R19, TASOR2, TBC1D8B, TCF19, TLR5, TMEM101, TMLHE, TMSB15B, TNFSF18, TOMM7, TOR1A, TSTD3P, TTC27, TTC5, TXNL4A, TYW1, UBXN2B, UQCC6, UQCRFS1, USP48, USP53, UTP11, UTP6, UVRAG, VGLL3, VIPAS39, VIT, VTI1B, VWCE, WBP2NL, WRAP53, YEATS2, YKT6, ZBTB44, ZFP62, ZFP69B, ZFP82, ZNF160, ZNF329, ZNF415, ZNF470, ZNF619, ZNF676, ZNF691, ZNF850

Column: 41398_2023_2392_MOESM4_ESM.xlsx-CLZ_DGE_Macaque-Unnamed_1
Caption: significant enrichment of terms related to immunological processes, metabolism, and synaptic transmission (Supplementary Fig. **S3**)  Supplementary Table S3
Genes (481): ABCC2, ABCC9, ABHD5, ACADL, ACER2, ACKR1, ACTR1A, ACTR5, ADAD2, ADAT2, ADGRG2, ADORA2B, AGER, ALDH3B1, ALOX12, ANGPTL1, ANKFN1, ANKRD34C, ANKRD42, ANKRD62, AOAH, APOC1, APOL2, APTX, ARHGAP12, ARHGEF10, ARL10, ARL6IP1, ARMCX1, ARRB1, ARRB2, ASIC2, ATAD2, ATF5, ATP6V0E1, AUTS2, AVL9, AXDND1, B3GNT5, BCCIP, BIN3, BST2, BTK, C19orf25, C1orf53, C2CD4A, CAAP1, CACNA1H, CALN1, CAPN12, CAPN6, CARD11, CARHSP1, CASP3, CASS4, CBFA2T3, CBX5, CCDC149, CCDC154, CCDC73, CCDC77, CCDC9, CCL3, CCSER1, CD22, CD52, CD9, CDH3, CDKN1A, CDKN3, CEP19, CEP44, CEP63, CEP72, CFAP119, CFAP184, CHEK2, CHFR, CHGA, CHKA, CHMP6, CHST10, CHST6, CIB2, CISD2, CKAP2L, CLEC3B, CLEC4A, CLEC7A, CLK1, CLXN, CMIP, CMTM2, CNPY4, CNTROB, COG2, COL6A1, COL9A2, COLEC10, COMMD1, COPE, COX19, CPPED1, CPQ, CSRP1, CST3, CTH, CTXN3, CXCL10, CYB5R2, CYS1, CYSTM1, CYTH2, CYTH3, DAZAP2, DBP, DCBLD2, DCDC1, DDO, DDX31, DDX42, DENND2B, DENND3, DHRS7C, DIRAS3, DIS3L, DKK1, DLG5, DMKN, DNAH3, DNAI4, DOHH, DSE, DUSP18, DYDC2, DYNC2I1, EIF6, ERAP2, ERG, ESD, FAM107B, FAM117B, FAM161A, FAM174A, FBXL20, FBXO4, FBXO6, FCER1G, FERMT3, FITM2, FRMD4A, FSCN2, GAPVD1, GARIN5A, GBP1, GCGR, GCSAML, GEMIN6, GJD4, GLYCTK, GMEB1, GNB3, GOLGA1, GOLGA7, GOLGA7B, GOLPH3L, GRID1, GRK3, GRK5, GTPBP6, GUSB, GYG2, HAS2, HCFC1R1, HEATR3, HENMT1, HERPUD1, HHIPL1, HIF3A, HIGD2A, HINFP, HK2, HMGB4, HNRNPA1, HOOK2, HPGDS, HPSE, HSD17B12, HTR1F, IGFBP3, IGSF6, IKBIP, IKZF1, INCA1, INTS4, ISG15, ITGAL, ITPKC, KALRN, KANK4, KBTBD12, KCNJ16, KCNK6, KDM4B, KIF21B, KIF27, KIF6, KIT, KLF12, KLHL13, KLHL21, KLK8, KRT10, KYNU, LAPTM4A, LBR, LCOR, LDLR, LEPROTL1, LILRA2, LILRA3, LLPH, LPCAT3, LRGUK, LRRCC1, LRRK1, LSAMP, LSM5, LTAP1, LTBR, LTV1, LYSMD1, LYSMD2, MANEA, MAP3K14, MAP3K8, MARF1, MAX, MDM2, MED21, MED22, MESP2, METTL13, METTL21A, MGAT4B, MIA2, MIIP, MIMS2, MIPEP, MIPOL1, MLH1, MLH3, MLLT11, MNDA, MOSMO, MPV17, MRPL43, MRPS2, MSRB3, MT-ATP6, MT-ND3, MTAP, MTBP, MTF1, MTRF1, MXRA5, MYO3A, MYRIP, MZT2B, NAA38, NAGLU, NAPSA, NCF2, NDUFAF5, NES, NFIL3, NFKBIE, NFYB, NOXO1, NQO1, NR1I3, NRROS, NT5C1A, NT5DC3, NT5M, NTHL1, OAS2, OLFML2B, OPN3, OR8D4, OSBPL11, OTOA, OVCH1, PARP15, PBX1, PDE3A, PDK4, PDZD8, PEBP1, PEX39, PGAM1, PGAP2, PGD, PHYKPL, PJA1, PKD1L1, PKD2, PLAC9, PLEKHG4, PM20D2, PNLIPRP3, PNOC, POFUT4, POLR1G, POLR3C, POLR3E, PPDPF, PPP1R3D, PPP3R1, PPTC7, PRELP, PRG4, PRICKLE1, PRKX, PRR5, PRR5L, PRRX1, PRSS23, PRTFDC1, PSMB9, PSMD3, PSMG3, PUS7L, RABL3, RAD54B, RAMP3, RAPH1, RASGEF1C, RASL11B, RCBTB1, RCC1L, RCN3, RDH5, RETSAT, RGS13, RGS19, RHOU, RHOV, RIPK2, RNASEH2A, RNF167, RNF19B, RNF213, RNF32, ROBO3, RPL7A, RRAD, RSPH14, RSPH4A, RUNDC1, SAMD5, SAP18, SAP30, SASH3, SASS6, SCHIP1, SCN2A, SCRN1, SCUBE1, SDC4, SDHAF3, SDHC, SDR39U1, SEMA3C, SEMA3G, SEZ6, SFRP2, SFRP5, SIAE, SIRAL1, SIRT5, SLC22A3, SLC2A4RG, SLC35D2, SLC38A6, SLC7A1, SLIT1, SMAD5, SMIM11, SNAPC5, SNX7, SP140L, SPINK9, SPOCD1, SPOCK1, SPRYD4, SRC, SRI, SRR, SRRM5, ST3GAL1, ST6GALNAC5, ST8SIA1, STAG3, STARD3, STC1, STRA6, STRIP1, STX3, STXBP4, SUMF2, SYK, SYN1, SYNGR4, SYNM, TANK, TAP1, TBC1D1, TCEANC2, TCP11L2, TDRD1, TERF1, TERF2IP, TESC, TFEC, TGM3, THPO, TIGD4, TLE1, TM4SF4, TMC2, TMEM171, TMEM26, TMEM38B, TNNT2, TPSG1, TRAM1, TRIM13, TRIM27, TRIM71, TRMO, TRUB1, TSPAN15, TTLL5, TTR, TXNRD2, UCP2, UFD1, UPP1, UQCR11, USF1, USP22, VAV1, VIT, VOPP1, VPS28, VSIG1, VWA5A, WASF3, WDPCP, WDR64, WIPI1, ZAP70, ZBTB46, ZC3H12A, ZCWPW2, ZDHHC16, ZNF181, ZNF283, ZNF416, ZNF449, ZNF501, ZNF529, ZNF546, ZNF562, ZNF576, ZNF626, ZNF669, ZNF697, ZNF75D, ZSWIM5

Column: 41398_2023_2392_MOESM4_ESM.xlsx-CLZ_DGE_Macaque-Unnamed_2
Caption: significant enrichment of terms related to immunological processes, metabolism, and synaptic transmission (Supplementary Fig. **S3**)  Supplementary Table S3
Genes (526): ABCC2, ABCC9, ABHD5, ACACB, ACADL, ACER2, ACKR1, ACTR1A, ACTR5, ADAD2, ADAT2, ADGRG2, ADORA2B, AGER, ALDH3B1, ALDH7A1, ALOX12, ANAPC5, ANGPTL1, ANKFN1, ANKRD34C, ANKRD42, ANKRD62, ANKRD7, AOAH, APOC1, APOL2, APTX, ARHGAP12, ARHGEF10, ARL10, ARL6IP1, ARMCX1, ARMCX6, ARMH4, ARRB1, ARRB2, ASIC2, ATAD2, ATF5, ATP5MF, ATP6V0E1, AUTS2, AVL9, AXDND1, B3GNT5, BANF1, BCCIP, BIN3, BST2, BTK, C11orf87, C19orf25, C1orf53, C22orf23, C2CD4A, CAAP1, CACNA1H, CALN1, CAPN12, CAPN6, CARD11, CARHSP1, CASP3, CASS4, CBFA2T3, CCDC149, CCDC154, CCDC73, CCDC74A, CCDC77, CCDC9, CCSER1, CD22, CD52, CD9, CDH3, CDKN1A, CDKN3, CEP19, CEP44, CEP63, CEP72, CFAP119, CFAP184, CFAP46, CHEK2, CHFR, CHGA, CHKA, CHMP6, CHST10, CHST6, CIB2, CISD2, CKAP2L, CLEC3B, CLEC4A, CLEC7A, CLK1, CLXN, CMIP, CMTM2, CNPY4, CNTROB, COG2, COL6A1, COL9A2, COLEC10, COMMD1, COPE, COX19, CPPED1, CPQ, CSRP1, CST3, CTH, CTXN3, CXCL10, CYB5R2, CYP4Z1, CYS1, CYSTM1, CYTH2, CYTH3, DAZAP2, DCBLD2, DCDC1, DCHS2, DDO, DDX31, DDX42, DENND2B, DENND3, DGCR6L, DHRS7C, DIRAS3, DIS3L, DKK1, DLG5, DMKN, DNAH3, DNAI4, DOHH, DSE, DUSP18, DYDC2, DYNC2I1, EIF6, ENO1, ERAP2, ERG, ESD, FAM107B, FAM117B, FAM161A, FAM174A, FAM221A, FBXL20, FBXO4, FBXO6, FCER1G, FCGR2A, FERMT3, FITM2, FRMD4A, FSCN2, FSIP2, FXN, GAPVD1, GARIN5A, GARS1, GBP1, GCGR, GCSAML, GEMIN6, GJD4, GLYCTK, GMEB1, GNB3, GOLGA1, GOLGA7, GOLGA7B, GOLPH3L, GRID1, GRK3, GRK5, GTPBP6, GUSB, GYG2, HAS2, HBA2, HCFC1R1, HDAC1, HEATR3, HENMT1, HERPUD1, HHIPL1, HIF3A, HIGD2A, HINFP, HK2, HMGB2, HMGB4, HOOK2, HPGDS, HPSE, HSD17B12, HTR1F, IFTAP, IGFBP3, IGSF6, IKBIP, IKZF1, INCA1, INTS4, ISG15, ITGAL, ITPKC, KANK4, KBTBD12, KCNJ16, KCNK6, KDM4B, KIF21B, KIF27, KIF6, KIT, KLF12, KLHL13, KLHL21, KLK8, KRABD4, KRT10, KYNU, LAMA1, LAMTOR1, LAPTM4A, LBR, LCOR, LDLR, LEPROTL1, LILRA2, LILRB3, LLPH, LPCAT3, LRGUK, LRRCC1, LRRK1, LSAMP, LSM5, LTAP1, LTBR, LTV1, LYSMD1, LYSMD2, MANEA, MAP3K8, MARF1, MAX, MDM2, MED21, MED22, MESP2, METTL13, METTL21A, MGAT4B, MIIP, MIMS2, MIPEP, MIPOL1, MLH1, MLH3, MLLT11, MNDA, MOSMO, MPV17, MRPL43, MRPS2, MSRB3, MTAP, MTBP, MTF1, MTRF1, MXRA5, MYO3A, MYRIP, MZT2A, NAA38, NAGLU, NAPSA, NCF2, NCKAP5, NDUFAF5, NDUFB8, NES, NFIL3, NFKBIE, NFYB, NOXO1, NQO1, NR1I3, NRROS, NT5C1A, NT5DC3, NT5M, NTHL1, OAS2, OLFML2B, OPN3, OR8D4, OSBPL11, OTOA, OVCH1, PARP15, PBX1, PDE3A, PDK4, PDZD8, PEBP1, PEF1, PEX14, PEX39, PGAM1, PGAP2, PGD, PHYKPL, PJA1, PKD1L1, PKD2, PLAC9, PLEKHG4, PM20D2, PNLIPRP3, PNOC, POFUT4, POLR1G, POLR3C, POLR3E, PPDPF, PPP1R3D, PPTC7, PRELP, PRG4, PRICKLE1, PRKX, PRR5, PRR5L, PRRX1, PRSS23, PRTFDC1, PSMA1, PSMB9, PSMD3, PSMG2, PSMG3, PTPN2, PTPRO, PUS7L, PXDN, PXDNL, RABL3, RAD54B, RAMP3, RAPH1, RASGEF1C, RASL11B, RCBTB1, RCC1, RCN3, RDH5, RETSAT, RGPD1, RGS13, RGS19, RHOU, RHOV, RIPK2, RNASEH2A, RNF167, RNF19B, RNF213, RNF32, ROBO3, RPL18, RPL9, RRAD, RSPH14, RSPH4A, RTTN, RUNDC1, RYR1, SAMD5, SAP18, SAP30, SASH3, SASS6, SCRN1, SCUBE1, SDC4, SDHAF3, SDR39U1, SEMA3C, SEMA3G, SEZ6, SFRP2, SFRP5, SIAE, SIRAL1, SIRT5, SLC22A3, SLC2A4RG, SLC35D2, SLC35D4, SLC38A6, SLC7A1, SLIT1, SLX4, SMAD5, SMG1, SMIM11, SMIM20, SNAPC5, SNRPD2, SNX7, SP140L, SPAG17, SPINK9, SPINT1, SPOCD1, SPOCK1, SPRYD4, SRC, SRI, SRR, SRRM5, ST3GAL1, ST6GALNAC5, ST8SIA1, STAG3, STARD3, STC1, STRA6, STRIP1, STX3, STXBP4, SUMF2, SWI5, SYK, SYN1, SYNGR4, SYNM, TANK, TAP1, TBC1D1, TBCK, TCEANC2, TCP11L2, TDRD1, TERF1, TERF2IP, TESC, TFEC, TGM3, THPO, TIGD4, TLE1, TM4SF4, TMC2, TMEM171, TMEM183A, TMEM254, TMEM26, TMEM38B, TNNT2, TPSG1, TRAM1, TRIM13, TRIM27, TRIM71, TRMO, TRUB1, TSPAN15, TSR2, TTLL5, TTR, TXNRD2, UBC, UBE2QL1, UCP2, UFD1, UPP1, UQCR11, UQCRH, USF1, USP22, VAV1, VIT, VOPP1, VPS28, VSIG1, VWA5A, WASF3, WDPCP, WDR64, WIPI1, ZAP70, ZBTB46, ZC3H12A, ZCWPW2, ZDHHC16, ZNF181, ZNF283, ZNF416, ZNF449, ZNF501, ZNF529, ZNF546, ZNF562, ZNF576, ZNF626, ZNF669, ZNF697, ZNF75D, ZNF780B, ZSWIM5
